Paper: PMC11303363
Source: Rummagene, which extracts columns of genes from supplementary tables. Genes are given as human symbols even where the study used another organism, and not in the table's order.

Column: 262_2024_3782_MOESM1_ESM.pdf-0-Gene
Genes (19): BARD1, DNMT3A, ERBB2, ERCC2, ESR1, FANCD2, GATA3, GRIN2A, HLA-B, HLA-C, KMT2C, MAP3K1, NOTCH1, PAX5, PIK3CA, RAD50, TBX3, TGFBR2, TP53

Column: 262_2024_3782_MOESM1_ESM.pdf-1-BBC3
Genes (20): AR, ARID1A, ASXL1, BCL10, CREBBP, ESR1, EZH2, FANCD2, GATA3, GNAQ, KMT2C, KRAS, NF1, PIK3CA, PIK3R1, PTEN, TGFBR1, TGFBR2, TP53, TSC1

Column: 262_2024_3782_MOESM1_ESM.pdf-2-KMT2C
Genes (21): ACTG1, AKT1, ANKRD11, ATM, EGFR, EP400, ERRFI1, ESR1, FH, FOXA1, GATA3, GNAQ, INPPL1, LATS2, MUTYH, NF2, NOTCH1, PIK3CA, SMAD3, TCF7L2, TP53

Column: 262_2024_3782_MOESM1_ESM.pdf-3-KMT2B
Genes (21): ARID1A, ARID5B, ATM, BRCA2, ESR1, GATA3, GNAQ, GRIN2A, INHA, KLF4, KMT2A, KMT2C, LATS2, MAP3K1, MSH3, NF1, PIK3CA, RAD50, RNF43, TGFBR2, TP53

Column: 262_2024_3782_MOESM1_ESM.pdf-4-CIC
Genes (26): ARID1A, ARID1B, ARID2, BCL10, CBFB, CDH1, CDKN1A, CDKN2A, EPHA7, ERBB2, ESCO2, FOXP1, GNAQ, HLA-A, KMT2C, KMT2D, LATS2, MLH1, MRE11, NF1, PIK3CA, PIK3R1, SDHA, SESN2, SPEN, TP53

Column: 262_2024_3782_MOESM1_ESM.pdf-5-TP53BP1
Genes (27): AKT1, ANKRD11, ARID3A, BCL10, BCORL1, BIRC3, BLM, BMPR1A, BRAF, CDKN2A, EP300, FBXW7, GNAQ, HLA-A, KMT2C, MEN1, MSH3, NF1, NSD1, PIK3CA, PIK3R3, RAD50, REST, SMAD4, TP53, TP53BP1, ZFHX3

Column: 262_2024_3782_MOESM1_ESM.pdf-6-MAP2K4
Genes (21): AKT1, AR, BLM, BRAF, BRCA2, DIS3, ESCO2, GATA3, GNAQ, HLA-A, KDM5C, KMT2C, MAX, PIK3CA, PMS2, PTEN, RECQL, SDHA, TCF7L2, TP53, ZFHX3

Column: 262_2024_3782_MOESM1_ESM.pdf-7-Gene
Genes (36): ACTG1, AKT1, ANKRD11, AR, ARID1A, ATM, BCL10, BLM, BRAF, BRCA2, CDKN2A, ERBB2, ESCO2, ESR1, FANCD2, GATA3, GNAQ, GRIN2A, KMT2A, KMT2C, LATS2, MAP3K1, MLH1, MSH3, NF1, NOTCH1, PIK3CA, PIK3R1, PTEN, RAD50, SDHA, TCF7L2, TGFBR2, TP53, TP53BP1, ZFHX3

Column: 262_2024_3782_MOESM1_ESM.pdf-8-ARID1B
Genes (36): ARID2, ARID3A, ARID5B, ASXL1, BARD1, BBC3, BCORL1, BIRC3, BMPR1A, CBFB, CDH1, CDKN1A, CIC, CREBBP, DIS3, DNMT3A, EGFR, EP300, EP400, EPHA7, ERCC2, ERRFI1, EZH2, FBXW7, FH, FOXA1, FOXP1, INHA, INPPL1, KDM5C, KLF4, KMT2B, KMT2D, KRAS, MAP2K4, MAX

Column: 262_2024_3782_MOESM1_ESM.pdf-9-MEN1
Genes (17): MRE11, MUTYH, NF2, NSD1, PAX5, PIK3R3, PMS2, RECQL, REST, RNF43, SESN2, SMAD3, SMAD4, SPEN, TBX3, TGFBR1, TSC1
